Gene lists read by software from the paper's tables and supplementary files (Rummagene). Names were converted to human gene symbols, whatever the organism studied; row order is not kept.

Genes (8): ABCG5, ABCG8, APOB, CETP, HMGCR, LDLR, NPC1L1, PCSK9
Column: 41598_2025_8153_MOESM1_ESM.xlsx-Table_S2-Table_S2_The_information_of_targets_genes; 41598_2025_8153_MOESM1_ESM.xlsx-Table_S2-Unnamed_3; 41598_2025_8153_MOESM1_ESM.xlsx-Table_S4-Unnamed_10; 41598_2025_8153_MOESM1_ESM.xlsx-Table_S4-Unnamed_13; 41598_2025_8153_MOESM1_ESM.xlsx-Table_S5-Unnamed_10; and 4 more

Genes (7): ABCG8, APOB, CETP, HMGCR, LDLR, NPC1L1, PCSK9
Column: 41598_2025_8153_MOESM1_ESM.xlsx-Table_S12-The_SMR_analysis_between_target-genes_and_portal_hypertension; 41598_2025_8153_MOESM1_ESM.xlsx-Table_S12-Unnamed_2

Paper: PMC12217002
